Paper: PMC11897063
Gene lists read by software from the paper's tables and supplementary files (Rummagene). Names were converted to human gene symbols, whatever the organism studied; row order is not kept.

Column: CTM2-15-e70273-s003.xlsx-Supplementary_Table_4-Supplementary_Table_4_List_of_differentially_expressed_RNA
Genes (396): A2M, AARS1, ACE, ACP5, ADNP2, AMBRA1, ANLN, ANTXR1, ANXA1, APOC1, APOL4, ARHGDIA, ARHGDIB, ARHGEF2, ARL14EP, ARMCX2, ASCC3, ATG12, ATG2B, ATN1, ATP5MC2, ATP6AP1, ATXN2L, AWAT2, AXIN1, B4GALT2, BCL2L12, BCR, BLZF1, BORCS7, BRI3, BRK1, BRWD3, C1QA, C1QB, C1QC, C1orf122, C2CD5, CACNB3, CACUL1, CALR, CASC3, CCAR1, CCDC197, CCDC71L, CD68, CD81, CENPB, CEP89, CHCHD2, CHD4, CHMP4B, CLINT1, CMTM2, CNPY4, COA3, COMMD3, COMMD6, COPRS, COQ8B, CPSF4, CRABP2, CRIM1, CSNK1G3, CST3, CTCF, CTXN1, CXCL9, CXCR4, CYBB, CYP4X1, CYSLTR1, DAZAP1, DBN1, DBR1, DCAF12, DCAF5, DCUN1D1, DDAH2, DDX46, DEAF1, DHCR24, DHX34, DICER1, DIO1, DMAC2, DNAI2, DNAJC21, DNAL4, DRAM2, DSC2, DUSP10, EDA, EGFL7, ENOX2, ENPP4, EPHB4, ERLIN2, EXOSC10, EXTL3, FAAP24, FADD, FAM3C, FAM89B, FARP1, FBLIM1, FBRS, FBRSL1, FBXO31, FCGR3A, FEZ1, FIGNL2, FILIP1, FIS1, FRMD8, FUT2, FXYD3, GABPB1, GAK, GBA2, GCA, GDF15, GEMIN5, GNAS, GNG14, GOLGA6L6, GOLGB1, GOLM1, GPT2, GTF3C5, H2AC20, H2AX, H2BC18, HDDC3, HK2, HLA-DMB, HMOX1, HNRNPA1, HOXB6, HP1BP3, HPCAL1, HPX, HSPA8, HSPG2, HTRA2, IBSP, IER2, IFT20, IGFBP2, IGHMBP2, IGSF6, IMP4, IMPACT, INTS9, ITGB1BP1, ITGB4, JMJD1C, JOSD1, JPT1, JUND, KANSL2, KANSL3, KCNJ9, KIFC2, KLF6, KLHDC3, KMT5A, KNTC1, KRT80, KRTCAP2, LAMTOR5, LAPTM4A, LAPTM5, LARP1, LDLR, LECT2, LGALS3BP, LGALS8, LIMD2, LMO4, LRP1, LRPPRC, LRWD1, LSG1, LTN1, LZTS2, MAF1, MAGT1, MAP3K10, MAP4K4, MARF1, MARS1, MAST3, MAT2A, MDM4, MEAF6, MEX3D, MKLN1, MMP24OS, MMP25, MORN4, MPZL3, MRFAP1, MRPL18, MRTFB, MTA2, MTFR1L, MTRR, MTUS1, MTX1, MYO1B, NADK, NAXE, NBN, NBPF19, NELFE, NEU1, NFKB2, NHSL3, NIBAN1, NIPSNAP2, NME3, NOB1, NPDC1, NSMCE1, NSMF, NT5DC2, OAZ1, ORMDL1, OXT, PAGR1, PANK2, PCIF1, PCM1, PDCD4, PDIA3, PEX5, PHB2, PHC2, PHETA1, PHKB, PIGQ, PIGY, PIN1, PINK1, PITPNC1, PLAT, PLIN2, PLSCR3, PNN, PNO1, PNRC2, POLDIP3, POMP, PPFIBP1, PPIB, PPM1A, PPP1R12C, PPP1R14B, PPP1R16A, PPP1R18, PPP2R2A, PPP2R2B, PPP4C, PPWD1, PROM1, PRPF18, PRPF40A, PSMB5, PSMD12, RAB3D, RAB5IF, RABL6, RAP2B, RCOR1, RND3, RNF216, ROCK1, RP9, RPS10, RPS13, RPS14, RPS27A, RPS28, RPUSD1, RSL1D1, RSRP1, SBK1, SCOC, SCP2, SDC1, SDHAF1, SEC62, SERINC2, SERPINA3, SET, SETD2, SGK3, SGSM3, SKP2, SLC12A7, SLC25A10, SLC30A5, SLC31A2, SLC35C1, SLC3A2, SLC48A1, SLC50A1, SLC61A1, SLC8B1, SLURP1, SMARCA2, SNRNP200, SNX17, SPEF2, SREK1IP1, SRSF6, SSB, STK10, SYT7, TAAR8, TACC1, TAOK3, TARBP2, TCERG1, TCF7L1, TEDC2, TENM1, TGFB1, THOC5, THUMPD1, TIMELESS, TIMM23, TLCD1, TMC6, TMCO1, TMED3, TMEM116, TMEM179, TMEM184B, TMEM205, TMEM25, TMEM9, TNFRSF10B, TOMM34, TOMM7, TP53I11, TP53RK, TPD52L2, TPM1, TRAF4, TRAPPC14, TSPO, TTLL12, TTYH3, TUBB2A, TUBB6, UAP1, UBAP2L, UBE2NL, UBE2Q2, UBP1, ULK1, UPF3B, USP22, USP46, VASP, VCL, VEGFB, WNT3, WWP2, YJU2B, YTHDC1, YTHDF2, YY1AP1, ZBED6, ZBTB38, ZBTB7B, ZC3HAV1L, ZNF250, ZNF300, ZNF316, ZNF335, ZNF358, ZNF362, ZNF391, ZNF506, ZNF513, ZNF598, ZNF746, ZNF766, ZNF786, ZNF831, ZNF883, ZNG1B, ZYX

Column: CTM2-15-e70273-s003.xlsx-Supplementary_Table_9-Supplementary_Table_9_List_of_differentially_expressed_RNA_in_MDA-MB-231; CTM2-15-e70273-s003.xlsx-Supplementary_Table_9-Unnamed_1
Genes (475): ABAT, ABCA12, ABCC8, ABCG1, ACKR3, ACTG2, ADAMTS19, ADCY1, ADCY5, AGR2, AIF1L, AIFM3, AK7, ALDH3B2, ALOX15, ALOX5AP, AMZ1, ANK3, ANO9, AP3B2, ARHGAP44, ARHGDIG, ARX, ASCL1, ASCL2, ASS1, ASTL, ATF7IP2, ATP2A3, ATP2B2, ATP6V0D2, BCAS1, BCAS3, BCL11B, BEAN1, BICDL1, BICDL2, BMP7, BMP8A, BSPRY, C14orf132, C1orf210, C20orf144, C5AR2, C6orf141, C8orf44-SGK3, CA4, CA8, CACNA1D, CACNA1H, CACNG4, CADM1, CALCR, CALML5, CASKIN1, CASP1, CBFA2T3, CBS, CCDC170, CCL2, CCL20, CCM2L, CCN5, CD109, CD177, CD207, CD24, CD93, CDC50B, CDH1, CDH3, CEACAM5, CGN, CGREF1, CHD5, CHDH, CHRM5, CHRNB4, CHST8, CIMIP5, CKMT1A, CKMT1B, CLDN3, CLDN9, CLEC14A, CLEC3A, CLIC2, CLSTN2, CPLX1, CRABP1, CRABP2, CRB3, CSF2RB, CSF3, CSF3R, CSRP3, CXCL12, CXCR1, CXCR2, DCDC2, DEGS2, DENND1C, DHRS2, DIO3, DMC1, DMKN, DNAJA4, DNAJC12, DOCK8, DOK7, DPYSL5, DSCAM, ECSCR, EFNB3, EGR3, ELAPOR1, ELF3, ELOVL2, ELOVL4, ENPP5, ENTPD2, ENTPD8, EOMES, EPHA1, EPN3, EPPK1, ERBB3, ERBB4, ESR1, ESRP1, EVL, FA2H, FAM110C, FBXL16, FCGR3B, FLRT3, FOXA1, FREM2, FSD1, FSTL4, FXYD3, FXYD6, GATA3, GBX2, GDF15, GFRA1, GGT5, GLDN, GNGT1, GOLT1A, GPC4, GPR143, GPR179, GPR27, GPR37L1, GRB14, GREB1, GRHL1, GRHL2, GRM4, GRTP1, GSTO2, H2AC25, H3C6, HBA1, HBA2, HCK, HCN2, HENMT1, HKDC1, HOOK1, HOXA10, HOXC10, HOXC11, HOXC13, HR, HS6ST2, HS6ST3, ID2, IGF2, IGFBP2, IGFBP5, IGSF1, IGSF9, IGSF9B, IL1A, IL1B, IL24, IL2RB, IL4I1, IL6, ILDR1, IQANK1, ISY1-RAB43, ITGAL, ITIH4, ITK, JAML, KCNH2, KCNJ3, KCNK15, KCNK5, KCP, KCTD15, KDF1, KIAA0040, KIAA0408, KIF12, KIF1A, KIF26A, KIF5C, KLHL9, KLK11, KLK6, KLRG2, KRT13, KRT17, LAD1, LAMA1, LARGE1, LARGE2, LCTL, LDHD, LDLRAD4, LHX1, LIN7A, LLGL2, LMX1B, LOC101929614, LOC102724560, LRATD1, LSP1, LTB, LYPD3, LYPD6B, MACC1, MAGED4, MAL2, MALRD1, MAP7, MAPK15, MAPT, MARVELD3, MATK, MCF2L, MEIS3, METRNL, MGMT, MGP, MPEG1, MPP7, MPZ, MPZL2, MSI1, MSI2, MSMB, MT1X, MUC13, MUC20, MUC5B, MYB, MYCL, MYCT1, MYH14, MYO1D, N4BP3, NBPF4, NCAM2, NECAB1, NETO2, NEU4, NFATC4, NKD1, NOTCH3, NOVA1, NPL, NPNT, NPY1R, NR4A1, NRCAM, NTF4, NTN1, NUP210L, NXNL2, NYNRIN, ODAD4, OLFM1, OLFM2, OLFML3, OVOL1, P2RX2, PADI2, PADI3, PCDH10, PCDHA10, PCDHA7, PCDHB16, PCDHB2, PCDHGB5, PCP4, PCSK6, PCSK9, PDGFB, PDIA2, PDZD4, PDZRN3, PEDS1-UBE2V1, PELI2, PGR, PHOSPHO1, PKD1L2, PKIB, PKP1, PLCB1, PLCB4, PLPPR5, PLXDC2, POF1B, PPARGC1A, PPM1E, PPM1H, PPP2R2C, PREX1, PRR15L, PRRT1B, PRSS22, PRSS8, PSG1, PSG2, PSG4, PSG7, PSG8, PSG9, PTGES3L, PTGFRN, PTPRR, QPRT, RAB11FIP4, RAB17, RAB25, RARB, RASAL1, RASEF, RBBP8NL, RERG, RET, RGS11, RHBG, RIMS4, RNF150, RNF223, RTN4RL1, S100A14, S100A9, SACK1B, SALL2, SALL4, SAMD11, SBK1, SBK2, SCG5, SCN8A, SCUBE2, SDK2, SEL1L3, SEMA4A, SERPINA3, SERPINA5, SFMBT2, SGCG, SHANK1, SHISA9, SIDT1, SIGLEC16, SIPA1L2, SLC16A6, SLC16A9, SLC22A17, SLC22A31, SLC24A3, SLC27A2, SLC2A5, SLC4A1, SLC4A10, SLC67A1, SLC6A14, SLC7A8, SLC9A2, SLCO5A1, SLITRK6, SMTNL2, SNAI3, SOX11, SOX2, SOX3, SPATA6, SPESP1, SPMAP2, SPTSSB, SRCIN1, SSTR5, ST14, STAB1, STC2, STON2, SULF1, SULF2, SULT1A4, SULT2B1, SYCP2, SYK, SYNGR1, SYNPO2, SYT7, SYTL2, SYTL5, TBC1D30, TBX2, TC2N, TDO2, TDRD1, TDRD5, TESC, TFF1, TFF3, TINCR, TJP3, TLE4, TLR9, TM4SF18, TM4SF19, TMC4, TMC8, TMEM125, TMEM144, TMEM150C, TMEM154, TMEM178B, TMEM63C, TMLHE, TMPRSS13, TMPRSS3, TMPRSS4, TPD52L1, TPTE, TREX2, TRIM39-RPP21, TRPV4, TSPAN13, TTC39A, TTC6, TTPA, TUBB4A, UBE2QL1, UNC5A, UPK1A, UPK3A, UPK3B, URGCP-MRPS24, USH2A, VAV3, VILL, WNK2, XG, YBX2, ZDHHC22, ZG16B, ZIC1, ZNF229, ZNF285, ZNF467, ZNF469, ZNF541, ZNF597, ZNF750

Column: CTM2-15-e70273-s003.xlsx-Supplementary_Table_10-Supplementary_Table_10_List_of_differentially_expressed_RNA_in_MCF-7
Genes (769): AANAT, ABCG4, ABHD14A-ACY1, ABO, ACE, ACHE, ACTL10, ACTL8, ACTRT3, ACVRL1, ADA, ADAMTS20, ADAMTS7, ADGRA2, ADGRB2, ADGRE2, ADGRF5, ADORA2A, ADPRH, AGPAT4, AGR3, AHNAK2, AKR1B15, AMHR2, AMIGO2, AMPD3, ANGPTL4, ANKRD18A, ANKRD18B, ANKRD22, ANKRD33B, ANKRD37, ANKRD63, ANPEP, ANXA10, APCDD1, APLN, AQP3, ARC, ARHGAP11B, ARID5A, ARL14, ARMC12, ARX, ASAP3, ASCL1, ASCL2, ASGR1, ASPHD2, ASPM, ATF3, ATF5, ATP6V1C2, ATP6V1G2, ATXN7L2, AURKA, AZIN2, B3GALT4, B3GLCT, B3GNT7, BANK1, BCAN, BEND3, BEST1, BEX5, BFSP2, BMF, BMP6, BRCA2, BTBD17, BTBD19, BTN3A1, C11orf96, C16orf54, C1QTNF6, C1orf116, C1orf167, C2CD4A, C3orf80, C4BPB, C4orf36, C9orf152, CA2, CA8, CACNA1G, CACNB4, CALB2, CALHM3, CALY, CAMKK1, CAMKV, CAPN5, CARMIL2, CARMIL3, CARNS1, CATSPER3, CATSPERQ, CBLC, CCDC102A, CCDC184, CCDC33, CCDC39, CCDC40, CCDC88B, CCDC92B, CCL22, CCNA2, CCNP, CD14, CD164L2, CD72, CD74, CDA, CDC25C, CDC7, CDCP1, CDH15, CDH2, CDK3, CDK5R2, CDKN1C, CDKN2B, CDKN2C, CDKN2D, CDO1, CELF3, CFAP300, CFAP47, CFAP74, CFAP77, CFAP91, CHAD, CHMP4C, CHRAC1, CHRM4, CHURC1-FNTB, CIMAP3, CIMIP2C, CLCF1, CLEC14A, CLEC7A, CLIP2, CLSTN2, CLSTN3, CNGB3, COL16A1, COL26A1, CORO1A, CORO2A, COX6B2, CPEB1, CPNE4, CREBBP, CREG2, CRPPA, CRYBB3, CRYBG2, CST9, CXCL3, CXCL5, CYB5R1, CYP1B1, CYP20A1, CYP27B1, CYP27C1, CYP46A1, CYP4F22, CYP4F8, CYTH4, DACT3, DAPP1, DCAF8L2, DDI2, DDIT3, DENND2C, DENND3, DEPDC1, DHDH, DHRS2, DIO1, DIRAS1, DISP2, DIXDC1, DLL4, DLX2, DMBT1, DMRT2, DNAAF11, DNAI1, DNAI7, DOC2B, DOK7, DPF1, DPF3, DPPA2, DUS3L, DUSP10, DYNLT4, DYRK3, EBF2, ECSCR, EEPD1, EFCAB10, EFCAB12, EFHB, EIF4E1B, ELMOD1, ELOVL4, EMX1, EPAS1, EPC1, EPC2, EPM2A, EPSTI1, ERMAP, ERO1B, ESM1, ESPN, ESR1, ETV7, EXOC3L4, EXTL1, F5, FAM131B, FAM131C, FAM151A, FAM187A, FAM90A14, FBXL7, FCGR1A, FCGR2A, FDXACB1, FEZF1, FFAR1, FGD6, FIZ1, FKBP7, FLT4, FNDC11, FOXC2, FOXD2, FOXF2, FOXM1, FOXP3, FRMPD1, FSCN1, FYN, FZD9, G0S2, GABARAPL1, GABPB1, GABRB3, GAL3ST4, GALR2, GBP5, GDNF, GDPD1, GEM, GFPT2, GIMAP1, GIPR, GJA1, GJA3, GJB7, GLI1, GLRX, GMPR, GNG8, GOLGA6C, GP6, GPATCH4, GPC2, GPD1, GPR155, GPR162, GPR27, GPR37, GPR4, GPRC5B, GRIN2D, GSDMB, GSTM1, GTF2IRD2, GTF2IRD2B, GTSE1, GUCA1B, GUCY1A1, H1-3, H3C13, HAP1, HAPLN3, HCFC1, HERC6, HES2, HES7, HEY1, HILPDA, HLA-DPA1, HMMR, HOXA4, HPCAL4, HRH2, HRH3, HRK, HSPB8, HTR1E, HYAL1, HYLS1, IFFO2, IFNL3, IGF2, IGFL1, IGSF22, IL10RA, IL11RA, IL16, IL17REL, IL1RN, IL21R, IL22RA1, IL32, IL36RN, IMPG1, ING3, INHBC, INHBE, INO80D, IPCEF1, IQUB, IRX3, ISL2, ITGAX, JADE2, JAKMIP1, JAM3, JAZF1, KANK3, KAT5, KCNA7, KCNH3, KCNJ1, KCNJ8, KCNK3, KCNMB3, KCNV1, KCTD15, KDM8, KDR, KEAP1, KIAA0319, KIAA0513, KIF17, KIF20A, KIF21B, KIF5C, KISS1R, KLB, KLF15, KLHDC7A, KLHDC8A, KLHL30, KLK4, KRT1, KRT16, KRT17, KRT79, L1CAM, L3MBTL3, LAMA4, LANCL2, LCA5, LDB3, LGALS9, LGI2, LGI3, LINC02210-CRHR1, LIPH, LIPT2, LKAAEAR1, LMNB1, LMOD1, LOC105379199, LOC128966744, LOC728392, LONRF2, LPAR3, LPIN1, LRRC3, LRRC32, LRRC73, LRRC74B, LRRN1, LY6G5C, LY96, LYPD5, MAF, MAGEA1, MAK, MAP1A, MAP3K14, MAP7D2, MAPK8IP1, MAPRE2, MAPRE3, MARCHF10, MAST1, MCF2L2, MCHR2, MCM9, MEPCE, METTL25, MFSD2A, MITF, MKX, MMD, MMP11, MMP13, MMP9, MMRN2, MN1, MPEG1, MTNR1A, MUC12, MUCL3, MYMX, MYOM1, NCCRP1, NDC80, NDRG4, NEGR1, NEIL3, NEMP2, NES, NEURL3, NGFR, NKD2, NKPD1, NKX2-8, NOCT, NOG, NOS3, NOVA2, NPAS1, NPPC, NPR1, NPR2, NR4A1, NR4A3, NR5A2, NR6A1, NRG2, NRIP3, NRL, NRROS, NRTN, NRXN2, NTNG1, NXPH4, NYAP1, ODAD3, OR2L2, OTOF, OTOG, OVGP1, PADI1, PADI2, PADI3, PATZ1, PCDH7, PCDHAC2, PCDHB6, PDE3A, PDE4A, PDE7B, PDLIM3, PDX1, PDZD7, PDZK1IP1, PEAR1, PECAM1, PER1, PGBD2, PGF, PGM2L1, PHACTR3, PHF19, PHOSPHO1, PIF1, PIGW, PIK3CD, PIK3R5, PKD1L2, PKDCC, PKHD1L1, PLA2G10, PLA2G2F, PLAG1, PLCB2, PLCXD2, PLEKHD1, PLEKHF1, PLEKHG1, PLK1, PLK4, PMFBP1, PNPLA3, POU3F1, POU3F2, PPARGC1A, PPIL6, PPM1E, PPM1J, PPP4R4, PRAME, PRB3, PRDM11, PRDM15, PRDM5, PRIMA1, PRKCG, PRODH, PRPH, PRR19, PRR29, PRRT1B, PRSS12, PRSS16, PSG3, PSG4, PSMB9, PTAFR, PTGES3L-AARSD1, PTGS1, PTPRH, PTPRQ, PYURF, RAB29, RAB3A, RAB44, RAB6B, RAD21L1, RAET1G, RAET1L, RAI2, RAMP3, RASA4B, RASAL3, RASD2, RASGRP2, RASL11A, RASSF2, RASSF5, RCBTB2, RCSD1, RDH12, RFLNB, RGCC, RGMA, RHBDL3, RHCG, RHEBL1, RHOH, RIPPLY3, RNASE1, RND1, ROPN1L, ROR2, RPGRIP1, RPL3L, RSPH4A, RTN4RL2, RXFP4, S100A12, S100A8, S100A9, S1PR1, S1PR3, SAA1, SAA2, SACK1E, SACK1F, SAMD14, SAT1, SATL1, SAXO2, SBK2, SBSN, SCG5, SCN4B, SELENOM, SEMA4G, SEMA6A, SEMA6C, SEMA7A, SERPINA10, SERPINB5, SERTAD4, SFTPA2, SGCG, SGPP2, SGTB, SH2D3C, SH3GL3, SHANK1, SHE, SIAH3, SIDT1, SIRT4, SLC16A5, SLC17A7, SLC19A3, SLC22A31, SLC22A4, SLC26A5, SLC29A4, SLC2A14, SLC2A4, SLC2A6, SLC2A7, SLC30A3, SLC35E4, SLC39A2, SLC43A1, SLC45A1, SLC45A3, SLC5A5, SLC6A12, SLC6A3, SLC6A8, SLC8A1, SLCO5A1, SLF2, SLITRK1, SLITRK4, SLITRK5, SMAD1, SMIM10L2B, SNAI1, SNAI3, SNCG, SNX22, SORBS1, SOST, SOWAHA, SP5, SPNS2, SPP1, SPTB, SREK1, ST6GALNAC4, ST8SIA5, STAB1, STAMBPL1, STAT4, STMN4, STON1, STOX1, STRA6, STX11, STX1A, STX2, STXBP6, SUN3, SUSD3, SYNPO, SYPL2, SYT14, SYT2, SYT5, SYTL3, TCF24, TCHH, TCIM, TENM1, TFEB, TGM1, THEMIS2, THPO, THSD1, TIE1, TMC8, TMCC2, TMEFF1, TMEM108, TMEM121B, TMEM139, TMEM151A, TMEM169, TMEM265, TMEM63C, TMEM86A, TMOD2, TNF, TNFAIP3, TNNI3, TNS4, TOE1, TPPP, TPPP3, TRABD2A, TREX2, TRIM15, TRIM2, TRIM29, TRIM6-TRIM34, TRMO, TRNP1, TROAP, TSC22D2, TSPAN10, TTC33, TTLL6, TTYH1, TTYH2, TUBA3D, TUBA4A, TUBB4A, TUFT1, TUSC1, UBE2L6, UBTF, UCN2, USH1C, USH1G, USP2, USP51, VAT1L, VDR, VPREB3, VSTM2L, VWA3B, VWA5B2, WFDC2, WIF1, WIPF3, WLS, WNT10B, WNT11, XAGE1B, YJU2, YPEL2, YPEL4, ZBED3, ZBTB1, ZBTB12, ZBTB14, ZBTB2, ZBTB32, ZBTB8B, ZCCHC24, ZDHHC11B, ZFX, ZNF114, ZNF221, ZNF284, ZNF365, ZNF385B, ZNF491, ZNF521, ZNF540, ZNF618, ZNF648, ZNF653, ZNF689, ZNF784, ZNF837, ZNF843, ZSCAN2, ZXDA

Column: CTM2-15-e70273-s003.xlsx-Supplementary_Table_10-Unnamed_1
Genes (769): AANAT, ABCG4, ABHD14A-ACY1, ABO, ACE, ACHE, ACTL10, ACTL8, ACTRT3, ACVRL1, ADA, ADAMTS20, ADAMTS7, ADGRA2, ADGRB2, ADGRE2, ADGRF5, ADORA2A, ADPRH, AGPAT4, AGR3, AHNAK2, AKR1B15, AMHR2, AMIGO2, AMPD3, ANGPTL4, ANKRD18A, ANKRD18B, ANKRD22, ANKRD33B, ANKRD37, ANKRD63, ANPEP, ANXA10, APCDD1, APLN, AQP3, ARC, ARHGAP11B, ARID5A, ARL14, ARMC12, ARX, ASAP3, ASCL1, ASCL2, ASGR1, ASPHD2, ASPM, ATF3, ATF5, ATP6V1C2, ATP6V1G2, ATXN7L2, AURKA, AZIN2, B3GALT4, B3GLCT, B3GNT7, BANK1, BCAN, BEND3, BEST1, BEX5, BFSP2, BMF, BMP6, BRCA2, BTBD17, BTBD19, BTN3A1, C11orf96, C16orf54, C1QTNF6, C1orf116, C1orf167, C2CD4A, C3orf80, C4BPB, C4orf36, C9orf152, CA2, CA8, CACNA1G, CACNB4, CALB2, CALHM3, CALY, CAMKK1, CAMKV, CAPN5, CARMIL2, CARMIL3, CARNS1, CATSPER3, CATSPERQ, CBLC, CCDC102A, CCDC184, CCDC33, CCDC39, CCDC40, CCDC88B, CCDC92B, CCL22, CCNA2, CCNP, CD14, CD164L2, CD72, CD74, CDA, CDC25C, CDC7, CDCP1, CDH15, CDH2, CDK3, CDK5R2, CDKN1C, CDKN2B, CDKN2C, CDKN2D, CDO1, CELF3, CFAP300, CFAP47, CFAP74, CFAP77, CFAP91, CHAD, CHMP4C, CHRAC1, CHRM4, CHURC1-FNTB, CIMAP3, CIMIP2C, CLCF1, CLEC14A, CLEC7A, CLIP2, CLSTN2, CLSTN3, CNGB3, COL16A1, COL26A1, CORO1A, CORO2A, COX6B2, CPEB1, CPNE4, CREBBP, CREG2, CRPPA, CRYBB3, CRYBG2, CST9, CXCL3, CXCL5, CYB5R1, CYP1B1, CYP20A1, CYP27B1, CYP27C1, CYP46A1, CYP4F22, CYP4F8, CYTH4, DACT3, DAPP1, DCAF8L2, DDI2, DDIT3, DENND2C, DENND3, DEPDC1, DHDH, DHRS2, DIO1, DIRAS1, DISP2, DIXDC1, DLL4, DLX2, DMBT1, DMRT2, DNAAF11, DNAI1, DNAI7, DOC2B, DOK7, DPF1, DPF3, DPPA2, DUS3L, DUSP10, DYNLT4, DYRK3, EBF2, ECSCR, EEPD1, EFCAB10, EFCAB12, EFHB, EIF4E1B, ELMOD1, ELOVL4, EMX1, EPAS1, EPC1, EPC2, EPM2A, EPSTI1, ERMAP, ERO1B, ESM1, ESPN, ESR1, ETV7, EXOC3L4, EXTL1, F5, FAM131B, FAM131C, FAM151A, FAM187A, FAM90A14, FBXL7, FCGR1A, FCGR2A, FDXACB1, FEZF1, FFAR1, FGD6, FIZ1, FKBP7, FLT4, FNDC11, FOXC2, FOXD2, FOXF2, FOXM1, FOXP3, FRMPD1, FSCN1, FYN, FZD9, G0S2, GABARAPL1, GABPB1, GABRB3, GAL3ST4, GALR2, GBP5, GDNF, GDPD1, GEM, GFPT2, GIMAP1, GIPR, GJA1, GJA3, GJB7, GLI1, GLRX, GMPR, GNG8, GOLGA6C, GP6, GPATCH4, GPC2, GPD1, GPR155, GPR162, GPR27, GPR37, GPR4, GPRC5B, GRIN2D, GSDMB, GSTM1, GTF2IRD2, GTF2IRD2B, GTSE1, GUCA1B, GUCY1A1, H1-3, H3C13, HAP1, HAPLN3, HCFC1, HERC6, HES2, HES7, HEY1, HILPDA, HLA-DPA1, HMMR, HOXA4, HPCAL4, HRH2, HRH3, HRK, HSPB8, HTR1E, HYAL1, HYLS1, IFFO2, IFNL3, IGF2, IGFL1, IGSF22, IL10RA, IL11RA, IL16, IL17REL, IL1RN, IL21R, IL22RA1, IL32, IL36RN, IMPG1, ING3, INHBC, INHBE, INO80D, IPCEF1, IQUB, IRX3, ISL2, ITGAX, JADE2, JAKMIP1, JAM3, JAZF1, KANK3, KAT5, KCNA7, KCNH3, KCNJ1, KCNJ8, KCNK3, KCNMB3, KCNV1, KCTD15, KDM8, KDR, KEAP1, KIAA0319, KIAA0513, KIF17, KIF20A, KIF21B, KIF5C, KISS1R, KLB, KLF15, KLHDC7A, KLHDC8A, KLHL30, KLK4, KRT1, KRT16, KRT17, KRT79, L1CAM, L3MBTL3, LAMA4, LANCL2, LCA5, LDB3, LGALS9, LGI2, LGI3, LINC02210-CRHR1, LIPH, LIPT2, LKAAEAR1, LMNB1, LMOD1, LOC105379199, LOC728392, LONRF2, LPAR3, LPIN1, LRRC3, LRRC32, LRRC73, LRRC74B, LRRN1, LY6G5C, LY96, LYPD5, MAF, MAGEA1, MAK, MAP1A, MAP3K14, MAP7D2, MAPK8IP1, MAPRE2, MAPRE3, MARCHF10, MAST1, MCF2L2, MCHR2, MCM9, MEPCE, METTL25, MFSD2A, MITF, MKX, MMD, MMP11, MMP13, MMP9, MMRN2, MN1, MPEG1, MTNR1A, MUC12, MUCL3, MYMX, MYOM1, NCCRP1, NDC80, NDRG4, NEGR1, NEIL3, NEMP2, NES, NEURL3, NGFR, NKD2, NKPD1, NKX2-8, NOCT, NOG, NOS3, NOVA2, NPAS1, NPPC, NPR1, NPR2, NR4A1, NR4A3, NR5A2, NR6A1, NRG2, NRIP3, NRL, NRROS, NRTN, NRXN2, NTNG1, NXPH4, NYAP1, ODAD3, OR2L2, OTOF, OTOG, OVGP1, PADI1, PADI2, PADI3, PAK6, PATZ1, PCDH7, PCDHAC2, PCDHB6, PDE3A, PDE4A, PDE7B, PDLIM3, PDX1, PDZD7, PDZK1IP1, PEAR1, PECAM1, PER1, PGBD2, PGF, PGM2L1, PHACTR3, PHF19, PHOSPHO1, PIF1, PIGW, PIK3CD, PIK3R5, PKD1L2, PKDCC, PKHD1L1, PLA2G10, PLA2G2F, PLAG1, PLCB2, PLCXD2, PLEKHD1, PLEKHF1, PLEKHG1, PLK1, PLK4, PMFBP1, PNPLA3, POU3F1, POU3F2, PPARGC1A, PPIL6, PPM1E, PPM1J, PPP4R4, PRAME, PRB3, PRDM11, PRDM15, PRDM5, PRIMA1, PRKCG, PRODH, PRPH, PRR19, PRR29, PRRT1B, PRSS12, PRSS16, PSG3, PSG4, PSMB9, PTAFR, PTGES3L-AARSD1, PTGS1, PTPRH, PTPRQ, PYURF, RAB29, RAB3A, RAB44, RAB6B, RAD21L1, RAET1G, RAET1L, RAI2, RAMP3, RASA4B, RASAL3, RASD2, RASGRP2, RASL11A, RASSF2, RASSF5, RCBTB2, RCSD1, RDH12, RFLNB, RGCC, RGMA, RHBDL3, RHCG, RHEBL1, RHOH, RIPPLY3, RNASE1, RND1, ROPN1L, ROR2, RPGRIP1, RPL3L, RSPH4A, RTN4RL2, RXFP4, S100A12, S100A8, S100A9, S1PR1, S1PR3, SAA1, SAA2, SACK1E, SACK1F, SAMD14, SAT1, SATL1, SAXO2, SBK2, SBSN, SCG5, SCN4B, SELENOM, SEMA4G, SEMA6A, SEMA6C, SEMA7A, SERPINA10, SERPINB5, SERTAD4, SFTPA2, SGCG, SGPP2, SGTB, SH2D3C, SH3GL3, SHANK1, SHE, SIAH3, SIDT1, SIRT4, SLC16A5, SLC17A7, SLC19A3, SLC22A31, SLC22A4, SLC26A5, SLC29A4, SLC2A14, SLC2A4, SLC2A6, SLC2A7, SLC30A3, SLC35E4, SLC39A2, SLC43A1, SLC45A1, SLC45A3, SLC5A5, SLC6A12, SLC6A3, SLC6A8, SLC8A1, SLCO5A1, SLF2, SLITRK1, SLITRK4, SLITRK5, SMAD1, SMIM10L2B, SNAI1, SNAI3, SNCG, SNX22, SORBS1, SOST, SOWAHA, SP5, SPNS2, SPP1, SPTB, SREK1, ST6GALNAC4, ST8SIA5, STAB1, STAMBPL1, STAT4, STMN4, STON1, STOX1, STRA6, STX11, STX1A, STX2, STXBP6, SUN3, SUSD3, SYNPO, SYPL2, SYT14, SYT2, SYT5, SYTL3, TCF24, TCHH, TCIM, TENM1, TFEB, TGM1, THEMIS2, THPO, THSD1, TIE1, TMC8, TMCC2, TMEFF1, TMEM108, TMEM121B, TMEM139, TMEM151A, TMEM169, TMEM265, TMEM63C, TMEM86A, TMOD2, TNF, TNFAIP3, TNNI3, TNS4, TOE1, TPPP, TPPP3, TRABD2A, TREX2, TRIM15, TRIM2, TRIM29, TRIM6-TRIM34, TRMO, TRNP1, TROAP, TSC22D2, TSPAN10, TTC33, TTLL6, TTYH1, TTYH2, TUBA3D, TUBA4A, TUBB4A, TUFT1, TUSC1, UBE2L6, UBTF, UCN2, USH1C, USH1G, USP2, USP51, VAT1L, VDR, VPREB3, VSTM2L, VWA3B, VWA5B2, WFDC2, WIF1, WIPF3, WLS, WNT10B, WNT11, XAGE1B, YJU2, YPEL2, YPEL4, ZBED3, ZBTB1, ZBTB12, ZBTB14, ZBTB2, ZBTB32, ZBTB8B, ZCCHC24, ZDHHC11B, ZFX, ZNF114, ZNF221, ZNF284, ZNF365, ZNF385B, ZNF491, ZNF521, ZNF540, ZNF618, ZNF648, ZNF653, ZNF689, ZNF784, ZNF837, ZNF843, ZSCAN2, ZXDA
